Paper: PMC4402458
Source: Rummagene, which extracts columns of genes from supplementary tables. Genes are given as human symbols even where the study used another organism, and not in the table's order.

Column: bjc201580x7.xls-Supp_Table_3-Unnamed_8; bjc201580x7.xls-Supp_Table_3-Unnamed_13
Caption: Click here for additional data file
Genes (46): ABL1 AKT1 ALK APC ATM BRAF CDH1 CSF1R CTNNB1 EGFR ERBB2 ERBB4 FBXW7 FGFR1 FGFR2 FGFR3 FLT3 GNA11 GNAQ GNAS HNF1A HRAS IDH1 JAK2 JAK3 KDR KIT KRAS MET MLH1 MPL NOTCH1 NRAS PDGFRA PIK3CA PTEN PTPN11 RB1 RET SMAD4 SMARCB1 SMO SRC STK11 TP53 VHL

Column: bjc201580x5.xls-Supp_table_1-Supplementary_Table_1_List_of_genes_represented_on_the_Truseq_Amplicon_CancerPanel
Caption: Click here for additional data file
Genes (47): ABL1 AKT1 ALK APC ATM BRAF CDH1 CDKN2A CSF1R CTNNB1 EGFR ERBB2 ERBB4 FBXW7 FGFR1 FGFR2 FGFR3 FLT3 GNA11 GNAQ GNAS HNF1A HRAS IDH1 JAK2 JAK3 KDR KIT KRAS MET MLH1 NOTCH1 NPM1 NRAS PDGFRA PIK3CA PTEN PTPN11 RB1 RET SMAD4 SMARCB1 SMO SRC STK11 TP53 VHL
